Paper: PMC4105535
Source: Rummagene, which extracts columns of genes from supplementary tables. Genes are given as human symbols even where the study used another organism, and not in the table's order.

Column: pone.0102552.s003.xls-PCR_Pub_Tabelle-dysregulated_in_pN1_regional_nodes
Caption: below of 0.05. Highest significance (p-value of 3*10e-4) was observed again for DKK1 (see **Table S3**)  Detailed PCR analysis results. (XLSM)  Click here for additional data file
Genes (13): FOXG1, LTF, IGFBP5, L1CAM, LILRA5, TBX3, NOVA1, DKK1, GEN1, IGF1, EREG, ISL1, LAMC2

Column: pone.0102552.s003.xls-MA_Expressions-Sample
Caption: below of 0.05. Highest significance (p-value of 3*10e-4) was observed again for DKK1 (see **Table S3**)  Detailed PCR analysis results. (XLSM)  Click here for additional data file
Genes (12): EREG, L1CAM, LTF, IGF1, DKK1, FOXG1, ISL1, LAMC2, TBX3, NOVA1, IGFBP5, LILRA5

Column: pone.0102552.s002.xlsx-pN1-SYMBOL; pone.0102552.s002.xlsx-Intersection_pN1_and_pN0-pN1_regulations
Caption: most significant candidates identified are displayed in Table 1, complete statistics are provided in **Table S2**  Complete microarray differential regulation statistics. (XLSX)  Click here for additional data file
Genes (106): ALDH1A3, GLIS2, ENPEP, MUC1, BAIAP2L1, RHBDL2, TMC5, CAPN3, HMCN1, SOX9, SHISA2, GJB2, PDE1A, KIAA1217, MPZL2, SLC4A4, GAREM1, DKK1, PDGFD, LTF, SLC2A5, MADCAM1, PMEPA1, ACE2, PLCE1, PRIMA1, GNLY, OPN3, CTSD, ISL1, TM4SF1, LARP6, MEP1A, MET, CDON, CMTM4, VEGFA, PMP2, AMDHD1, SHROOM3, HOXA10, FBN1, CILP, ANXA10, SLAMF8, COL5A1, SSTR1, TJP2, MXRA5, IGF1, FMO3, PHLDB2, COL3A1, SPOCK1, FOXG1, FMO1, CYP26B1, PCSK1, EPB41L4B, TNFRSF19, SLC16A14, PEG10, ACSS3, OSR2, PTGER3, EDNRA, KRT7, ISM1, GFPT2, NKX2-3, PLOD2, CFI, CXCL3, BCHE, CCND1, TSLP, GZMB, HOXB6, DSG2, KLHL13, IFI6, GDF15, PBX1, TBX3, CHODL, SLC47A1, TOX3, KCND3, SLC6A14, GPRC5A, APOC1, PCSK6, IGFBP5, MSX1, SLC44A3, PRICKLE2, ORM1, SLC2A10, DNASE2B, CD68, ANGPTL2, HOXB7, NRIP3, NHS, CFAP300, ANGPTL1

Column: pone.0102552.s002.xlsx-pN0-SYMBOL; pone.0102552.s002.xlsx-Intersection_pN1_and_pN0-pN0_regulations
Genes (115): RNF144B, TRAM1L1, GZMB, ZNF385B, RGS7BP, PTGDR, GK, CDH11, KCNS3, FOXG1, SCGN, PLA2R1, ASRGL1, FPR1, LILRA2, DPT, SMCO3, ADGRE2, C6orf141, FEZ1, TENM2, FOXP2, REEP1, IL1R2, KITLG, SLC26A4, KIAA1217, TFRC, HOXA9, ADCYAP1, BCAT1, CEP126, GPRC5B, IGF2BP3, SNCAIP, EREG, ISL1, FLRT2, IGL, MCC, TMT1B, RASGEF1B, CCL23, OLFM1, SLC16A10, ERG, ENPP6, SERPINA1, CHODL, C5AR1, IVD, PLLP, MS4A4A, RASGEF1A, FZD7, STON2, OSBPL6, HOXA10, EPHA2, CORO2B, NOVA1, FLRT3, SLC2A5, PCSK6, FIBIN, CHRNA3, MEIS2, LTBP2, LILRA5, PCDH7, MAGI3, C2CD2, GNA13, L1CAM, FCGR2A, FPR2, PLCXD3, VANGL2, VDR, KCNJ5, HOXB7, FGR, MSR1, OLR1, KYNU, ART4, FZD8, MS4A7, NPY5R, RFTN2, IGFBP3, HPR, NKX3-2, ZNF521, LAMC2, PLAUR, DOK6, TRIM2, FCGR1A, LIFR, TXNL1, CSRP2, FLVCR2, GK3, OSCAR, TBX1, DAZL, PDE1C, LRIG3, FSIP1, SLC31A1, HP, LRRN3, SCIN, LILRB2
